Gene lists read by software from the paper's tables and supplementary files (Rummagene). Names were converted to human gene symbols, whatever the organism studied; row order is not kept.

Genes (569): AADACL4 ABCA4 ABCA9 ABCB5 ABCG8 ACAN ACER1 ACMSD ACP2 ACSM2A ACSM3 ACSS3 ACTL6B ADAM29 ADAMTS18 ADAMTS20 ADGRF5 ADGRL3 ADSL AEBP2 AGBL2 AGTPBP1 AHNAK AHNAK2 AKAP1 AKAP3 ALDH8A1 ALMS1 ANKRD30A ANKRD30B ANKRD35 ANKS1A APOB APOBEC1 APOF ARFIP1 ARHGAP6 ARHGEF15 ARL14 ARMC5 ARNT2 ARPP21 ASTN2 ASXL3 ATP10B ATP8A1 ATP8A2 ATXN2 AZIN1 BCL6B BDNF BSN BTN2A1 BUB1B BUD23 C1orf141 C1orf185 C20orf141 C7 CA10 CA6 CABIN1 CACNA1A CACNG4 CAD CAMK1D CAPN13 CASR CBX5 CCDC102B CCDC150 CCDC33 CCDC73 CD163 CD19 CD86 CDC20B CDH23 CDH6 CDH7 CDH9 CDK14 CDK5RAP3 CEACAM18 CEP290 CFAP206 CFAP57 CFB CFHR3 CHD5 CHRD CIT CNGB3 CNTNAP4 COL11A2 COL14A1 COL22A1 COL4A2 COL5A3 COL6A3 COL7A1 COLEC12 COX10 CPA2 CPAMD8 CPN2 CR1L CRY1 CSF2RB CSMD2 CSMD3 CTAGE1 CTCFL CTRC CTSG CTTN CYB5R4 CYP2C9 DAB1 DAB2IP DACH2 DCX DDAH1 DDN DDX18 DEFB112 DENND3 DENND6A DEPDC5 DEUP1 DIAPH3 DISP1 DLG1 DMBT1 DNAH12 DNAH7 DNAH8 DNER DPYD DRC3 DSC3 DSCAM DSE DSG1 DUOX2 DUOXA1 DYDC1 EBF2 EIF4G1 EMB EMP2 EPHB4 ERBB4 EYA3 FA2H FAM221B FAM47C FARP1 FASTKD2 FAT4 FBXO11 FBXW7 FCGR2B FCHSD1 FCRL1 FIGLA FILIP1 FMO3 FRAS1 FREM1 FRK GABRA6 GABRB1 GALNT13 GARIN3 GBA3 GBP1 GCKR GCN1 GDPD5 GFM2 GHSR GK2 GLB1 GLRA1 GLT6D1 GLYATL3 GPR158 GPR52 GPR83 GRAP2 GREB1L GRHL2 GRIA1 GRID1 GRIK5 GRM8 GRPR GSDMA GTF2I GTF2IRD2B GUCY1A2 HCLS1 HEATR5B HEATR6 HECTD3 HK3 HRH3 HS3ST5 HTR1E HTR2B HTR3D HYDIN IGF2BP3 IGFN1 IL12RB1 IL27RA IL36B IL7R ING3 INPP4A ISX ITGA3 ITGA9 ITGBL1 ITIH4 ITIH5 JCHAIN KALRN KCNH7 KCNH8 KCNJ3 KCNT2 KCTD3 KIAA0586 KIAA1549 KIF4B KLF11 KLHDC7A KLHL6 KRABD3 KRT18 KRT19 KRT31 KRT34 KRT4 KRT9 KRTAP13-1 KRTAP13-3 L1CAM LAMA3 LCT LIN7A LIPI LMAN1L LMO7 LONRF3 LRFN5 LRRC37A3 LRRC7 LRRC71 LUZP1 LY6D LYLDT1 MAGEC1 MAML1 MAN2A2 MAP3K5 MAP7 MAPKBP1 MAST4 MDN1 METTL18 MFSD12 MGAM MGAT5 MILR1 MKX MMRN1 MORC2 MRTFA MTMR8 MTO1 MUC16 MUC17 MXRA5 MYBPC1 MYH13 MYH2 MYH8 MYO18B MYO1E MYO3B MYOM2 MYRFL NAP1L2 NBEA NBEAL1 NCSTN NEBL NEMF NETO1 NFATC2 NINJ2 NLRP13 NLRP2 NLRP5 NLRP9 NMNAT2 NRAS NRG3 NRXN1 NT5C2 NUP42 NXPH3 OASL OPN1SW OR13C2 OR13C3 OR13C5 OR13C9 OR14C36 OR1L3 OR1N2 OR2A25 OR2L13 OR2L2 OR2M7 OR4C16 OR4C3 OR4C45 OR4C6 OR4E2 OR4K2 OR4M2 OR4N2 OR4N5 OR51B4 OR52B6 OR52E6 OR5F1 OR5M11 OR6C3 OR6C4 OR6C75 OR6C76 OR6F1 OR8G1 OSGIN2 OTOF P2RY1 P3H2 PAK5 PALD1 PAM PANX3 PCDH15 PCDHB8 PCDHGA5 PCK1 PCSK1 PDGFRA PDHA2 PEX11A PIBF1 PIK3CG PIWIL2 PKD1L2 PKD2L2 PKHD1L1 PKN1 PKP2 PLCB2 PLCE1 PLD1 PLD2 PLEKHA5 PLEKHA8 PLEKHG2 PLPPR4 PNPT1 PON3 PPARGC1A PPFIA4 PRKDC PRKG1 PRR11 PRR27 PRSS35 PRUNE2 PSD4 PTGS1 PTK2B PTPN13 PTPRB PTPRK PTTG2 QRFPR RAB11FIP2 RALB RANBP9 RAPGEFL1 RECQL5 REG1A RELCH RELN REN REV3L RFX5 RGS12 RGSL1 RIC3 RIMBP2 RNF157 RNF17 ROCK2 RUFY4 RYR2 RYR3 SACK1A SACK1D SALL4 SAMD3 SAMD9 SASS6 SBF2 SCAF8 SCAI SCG2 SCN10A SCN11A SCN1A SCN2A SCNN1G SEMA6D SERPINC1 SESN2 SETBP1 SETD4 SEZ6L SF3B3 SGSH SIGIRR SLAMF6 SLC13A3 SLC15A1 SLC16A9 SLC25A11 SLC2A14 SLC30A8 SLC4A10 SLC5A10 SLC7A13 SLC7A9 SLC9A2 SLC9A4 SLCO1B1 SLCO1B3-SLCO1B7 SLCO6A1 SLFN14 SLITRK4 SMARCD1 SMC1B SMG1 SNAP91 SNCAIP SORL1 SOWAHB SOX30 SP7 SPEF2 SPMIP3 SPNS3 SPTBN5 SRARP STARD6 STC1 STKLD1 STRIP2 SUPT6H SYNE1 SYT10 SYT9 SYTL2 TAF8 TAS2R41 TAS2R60 TBK1 TBX3 TBXAS1 TCHHL1 TDP2 TDRD1 TDRD12 TDRD5 TENM2 TENM4 TENT2 TFF3 TGFBI TIMM17A TLDC2 TLR10 TMC5 TMC7 TMEM43 TMEM47 TMEM72 TMEM92 TNFRSF10D TP53 TP53BP1 TP63 TPD52 TRANK1 TRAPPC9 TRHR TRIM16 TRIM29 TRIM69 TRIML1 TRIP13 TRPM6 TSPAN14 TTC28 TTC31 TTN TYRP1 UGT1A10 UGT2B11 UNC93A UTP25 VAV1 VCAM1 VEZT VSTM2A VWA8 WASHC5 WDFY4 WDR49 WDR72 WDR93 WFDC6 XIRP2 XKR4 XYLT1 ZBTB33 ZC3H11A ZFHX3 ZFHX4 ZFPM2 ZHX2 ZHX3 ZNF250 ZNF266 ZNF277 ZNF518B ZNF560 ZNF574 ZNF578 ZNF592 ZNF641 ZNF676 ZNF683 ZNF7 ZNF804B ZNF99 ZPBP ZYG11A
Column: pgen.1002871.s018.xls-cellCulture-mutatedGenes
Caption: we include a supplementary file that outlines all coding mutations discovered in this study (**Table S1**)  Coordinates, gene names, and amino acid changes (where applicable) for all genic mutations in the cell culture and tissue sample.(XLS)  Click here for additional data file

Genes (547): AADACL4 ABCA4 ABCA9 ABCB5 ABCG8 ACAN ACER1 ACMSD ACP2 ACSM2A ACSM3 ACSS3 ADAM29 ADAMTS20 ADCY4 ADCY5 ADGRF5 ADH6 ADSL AEBP2 AGBL2 AGTPBP1 AHNAK AHNAK2 AKAP1 ALDH8A1 ALMS1 ANKRD30A ANKRD30B ANKRD35 ANKS1A APOB APOBEC1 APOBR APOF ARAP3 ARFIP1 ARHGEF15 ARL14 ARMC5 ARPP21 ASXL3 ATP10B ATP8A1 ATP8A2 ATXN2 AZIN1 BAHCC1 BCL6B BMP7 BPIFB6 BTN2A1 BUB1B BUD23 C1orf141 C1orf185 C8orf58 CA10 CA6 CABIN1 CACNA1A CACNG4 CAD CAMK1D CAPN13 CCDC102B CCDC150 CCDC73 CD163 CD86 CDC20B CDH6 CDH7 CDH9 CDK14 CDK5RAP3 CDS2 CEACAM18 CEACAM5 CEP128 CEP290 CFAP206 CFAP57 CFAP61 CFHR3 CHD5 CHRD CIT CNGB3 CNTNAP4 COL11A2 COL14A1 COL16A1 COL4A2 COL5A3 COL6A3 COL6A5 COL7A1 COLEC12 COMMD4 CORO2A COX10 CPA2 CPAMD8 CPN2 CR1L CRY1 CSMD2 CSMD3 CTAGE1 CTRC CTSG CYB5R4 CYP2C9 DAB1 DAB2IP DACH2 DAO DDAH1 DDX18 DEFB112 DENND3 DENND6A DEPDC5 DEUP1 DISP1 DLG1 DMBT1 DNAH5 DNAH7 DNAH8 DNER DPYD DRC3 DSC3 DSCAM DSE DSEL DUOX2 DYDC1 ECE2 EHF EMP2 EPHB4 EPPK1 EYA3 FAM124B FAM221B FAM47C FASTKD2 FAT4 FBN2 FBXO11 FBXW7 FCGR2B FCHSD1 FCRL1 FIGLA FILIP1 FMO3 FREM1 FREM2 FRK FSCN2 GABRA6 GALNT13 GARIN3 GBA3 GCKR GDPD5 GFM2 GHSR GK2 GLB1 GLRA1 GLYATL3 GNB3 GOLGA5 GPR158 GPR3 GPR52 GPR83 GRAP2 GREB1L GRHL2 GRIA1 GRIK5 GRIP1 GRM8 GSDMA GTF2I GTF2IRD2B GUCY1A2 HCLS1 HCRTR1 HEATR5B HEATR6 HECTD3 HERC1 HK3 HOXD3 HS3ST5 HTR1E HTR2B HTR3D HYDIN IFT140 IGF2BP3 IGFN1 IL27RA IL36B IL7R ILF3 ING3 INHBB INPP4A IPO4 ISX ITGA3 ITGA9 ITGBL1 ITIH4 JCHAIN KANK4 KANSL2 KCNC1 KCNH7 KCNH8 KCNJ3 KCNT2 KCTD3 KHDC3L KIAA0586 KIAA1549 KIF4B KLF11 KLHL6 KRT34 KRT4 KRT9 KRTAP13-1 KRTAP13-3 L1CAM L3MBTL1 LAMA3 LCT LILRB2 LIN7A LIPI LMO7 LRFN5 LRRC37A3 LRRC7 LRRC71 LUZP1 MAGEC1 MAN2A2 MAP3K5 MAP7 MAPKBP1 MAST4 MDGA1 MDN1 MEFV MEGF6 MEP1A METAP2 METTL18 MGAT5 MIGA2 MILR1 MKX MMRN1 MORC2 MTMR8 MTO1 MUC16 MUC17 MUC4 MUC6 MXRA5 MYBPC1 MYH13 MYH2 MYH8 MYO18B MYO3B MYOM2 MYRFL NAP1L2 NBEA NBEAL1 NCOA2 NEBL NEMF NETO1 NFATC2 NINJ2 NLRP13 NLRP2 NLRP5 NLRP9 NMNAT2 NPHP3 NPHS1 NRAS NRG3 NRXN1 NUP42 NWD1 OR13C3 OR13C5 OR13C9 OR14C36 OR1L3 OR1N2 OR2L13 OR2L2 OR2M7 OR4C16 OR4C3 OR4C45 OR4C6 OR4K15 OR4K2 OR4M2 OR4N2 OR4N5 OR51B4 OR51B5 OR52B6 OR52E6 OR5F1 OR5H6 OR5M11 OR6C3 OR6C75 OR6C76 OR6F1 OR8G1 OSGIN2 OTOF P2RY1 P3H2 PAK5 PALD1 PANK4 PANX3 PAPPA PBXIP1 PCDH1 PCDH15 PCDHB8 PCDHGA5 PCK1 PCOLCE2 PCSK1 PDGFRA PDHA2 PEX11A PIK3CG PIWIL2 PKD1L2 PKD2L2 PKHD1L1 PKN1 PKP2 PLA1A PLCB2 PLCE1 PLD1 PLD2 PLEKHA8 PLEKHG2 PLPPR4 PLS1 PNPT1 POLR1G PON3 POTED PPARGC1A PPFIA4 PPP2R3A PRKDC PRKG1 PRR11 PRR27 PRSS35 PRUNE2 PTGS1 PTK2B PTPRB PTPRH PTPRK PTTG2 RALB RANBP9 RAPGEFL1 RASGRF2 RBM47 REG1A RELCH RELN REN REV3L RFX5 RGSL1 RIMBP2 RNF157 RNF17 ROBO2 ROCK2 RP1 RPGRIP1 RRP15 RYR2 RYR3 SACK1A SACK1D SALL4 SAMD3 SAMD9 SBF1 SBF2 SCAI SCG2 SCN10A SCN11A SCN1A SCN2A SCNN1G SEMA6D SERPINC1 SESN2 SETBP1 SETD4 SF3B3 SGMS1 SGSH SIGIRR SLAMF6 SLC13A3 SLC15A1 SLC16A9 SLC22A25 SLC2A14 SLC30A3 SLC30A8 SLC36A2 SLC4A10 SLC7A13 SLC7A9 SLC8A3 SLC9A2 SLC9A4 SLCO1B1 SLCO6A1 SLFN14 SMARCD1 SMC1B SMG1 SNCAIP SORL1 SOX30 SPEF2 SPMIP3 SPNS3 SRARP STARD6 STC1 STRIP2 STXBP5L SUPT6H SYT10 SYT9 SYTL2 TAF8 TAS1R1 TAS2R41 TAS2R60 TBK1 TBX3 TBXAS1 TCHHL1 TDP2 TDRD12 TDRD5 TENM2 TENM4 TGFBI TIMM17A TLDC2 TLR10 TMC5 TMC7 TMEM43 TMEM72 TMEM92 TNFRSF10D TP53 TP63 TRANK1 TRAPPC9 TRHR TRIM15 TRIM16 TRIM29 TRIM69 TRIML1 TRIP13 TRPM6 TSHZ2 TSPAN14 TTC28 TTC31 TTLL5 TTN UGT1A10 UNC93A USH2A VAV1 VCAM1 VEZT VSTM2A VWA8 WASHC5 WDFY4 WDR49 WFDC6 XIRP2 XYLT1 ZC3H11A ZFHX3 ZFHX4 ZNF250 ZNF277 ZNF518B ZNF560 ZNF618 ZNF641 ZNF648 ZNF676 ZNF7 ZNF804B ZNF99 ZPBP ZYG11A
Column: pgen.1002871.s018.xls-tissue-mutatedGenes

Paper: PMC3415438
